Paper: PMC6822387
Source: Rummagene, which extracts columns of genes from supplementary tables. Genes are given as human symbols even where the study used another organism, and not in the table's order.

Column: v1.xml-Table_1-HumanOrthologs
Genes (6): GZMA, GZMK, PRSS41, TPSAB1, TPSB2, TPSG1
